Gene lists read by software from the paper's tables and supplementary files (Rummagene). Names were converted to human gene symbols, whatever the organism studied; row order is not kept.

Genes (2273): TMOD3, DCTN5, SREK1, MORN4, FAM168A, CYP2R1, DIPK1B, ARCN1, FN1, DTX4, DGKZ, NDP, ABHD14B, TRA2A, SRP68, SASH1, FXN, UBE2Q2, MARK1, STAB1, FAM151B, PRKG1, IFNAR2, CRB2, OPHN1, CMC2, DCLRE1B, PPIE, TRAF7, WSCD2, DNAJC11, TMTC4, PRKCA, VPS26B, RIDA, TAF1B, PSMD13, RCBTB2, CFAP57, UPRT, OIP5, CBR4, ATP6V1A, SLC2A6, SNRNP48, DOCK7, NCOR2, TMEM8B, LCMT1, TUBD1, ZBTB41, FAM13B, MAML3, FOXJ2, SLC33A1, PIM3, SNX29, KIFC3, HR, WAPL, AFF1, BCL9L, CNTF, KAT6A, EPHB1, CDKN2C, PPM1A, NPAT, NRF1, ABRAXAS2, COL5A3, AMD1, PROCR, RBM25, SYT11, TTC21B, ZKSCAN5, ACOX1, ZNF362, SLC35B3, RSPRY1, ETS2, UMPS, SMARCE1, KLF7, MAP2K4, NDUFB5, TSPAN3, CFAP70, ZNF497, ANGPTL6, PLD6, CLIP4, BUB1, TSLIG3A, MKRN2OS, VPS72, ZCCHC24, KPNB1, DMTF1, ST8SIA6, SNTB2, OLFML2B, UQCC1, ZCCHC9, CIAO2A, PPP1R9B, APPBP2, ADAM22, NAT10, ENSA, KCNMA1, GPN2, TPX2, TPCN2, EIF2B5, CORO6, NCLN, RS1, G3BP2, KLF6, CAMSAP1, HM13, CD2BP2, DTWD1, SNX5, RPN1, EPB41L5, SYTL2, ANAPC16, TMEM209, PALB2, VPS33B, AAMDC, SLC39A11, ULK3, KCTD3, ZNF189, TTC28, TMEM88, H6PD, KLHL36, UBR2, SERINC1, PPP1CC, FUNDC1, ZFHX3, ARHGAP35, PLEKHG6, LITAF, KPNA5, RGS20, OSBPL2, CCDC25, CCAR2, TEAD4, GIN1, ARHGEF28, SCAND1, PDGFB, BMP2, ZNF483, ANKS1A, ERMP1, CHRM3, TSHZ1, DNA2, NDRG3, ACBD4, TMEM167A, ENKD1, TBC1D1, RRAGB, KLHL29, PREB, CC2D2A, CRABP1, NME4, SNRPB2, STAU1, CRAT, RPL34, PARVB, DEUP1, CORO1C, TDRKH, FOXN3, PLIN2, PDGFC, EXOC3L2, PTP4A2, MYO1C, NPR3, STX8, BPGM, TPPP, CTIF, NCDN, CDC25B, BCL2, TMEM74, SS18, NCAPH2, PSMD12, INTS1, ZDHHC17, NDUFS6, SEMA7A, NT5C2, FBXL3, CARNS1, PARP1, LY6H, ERN1, NOC3L, COX7A2L, DDX25, RXRG, ADAT2, ZNF135, TENT4B, PROK1, ASF1A, ZNF536, FBXL5, PPT1, ARID4A, RAPSN, BMS1, CDH13, ARHGAP39, MRPS18B, PRPF3, NAA50, RIBC2, ANKFY1, TTLL9, CHID1, CDKL3, GALNT17, DHCR24, CLDN11, DLG5, MAPDA, ATG2B, TRIM14, LRRFIP2, STPG4, IGLON5, SRXN1, ARL6IP5, TUBA1A, ACER3, TASP1, CCDC51, SUPT5H, ZNF668, SECISBP2L, ATP1B1, RIF1, GIPR, TCAP, MRPL49, STOX2, MEGF9, ZMPSTE24, SLC35E2B, ARFGAP2, GXYLT2, CES4A, ATP13A3, MXD4, PPIP5K2, SLC25A37, YAP1, SLC6A17, ZNF514, TAF9B, GIPC1, TSFM, ELF2, LDLRAD3, TIMM9, PEX6, MAP3K12, PLEKHA1, KIF17, MAFF, DYSF, LARP7, C1orf116, SLC35A3, GFER, SNRPE, ZEB2, VCP, SIAH1, SNX11, NSMAF, DSE, CLASP2, PPP1R11, HADHA, KANK4, SEC31A, GARRE1, DENND1A, SSR1, VPS37B, STAT3, SAMD4A, LONP2, SLC25A38, CDK7, ZNF425, WNT5A, RFX3, MCOLN1, KIAA0319L, TDRD9, ZFC3H1, AP3M2, ZDHHC16, IL5, XPO1, ETHE1, SEC14L5, SDE2, PDCD2, ABITRAM, ZBTB33, PLOD3, INKA2, METTL5, ACTR6, AVPI1, FERMT2, PIGF, CCNB1, AP1AR, MAST2, SLC4A7, TBC1D31, SPSB1, GDF10, CAMSAP2, CYB5R3, CENPF, INPP4A, SLC25A39, GTF2A1L, MED4, MEF2A, RPLP1, FOXJ1, CISD2, RIPK1, PIN1, TP53I3, MEX3C, RGS10, PCNX2, FAM91A1, SMARCC1, BIRC6, TRMT61B, NAV2, MAPK15, DBR1, UBE2O, PARP9, DCUN1D5, STARD10, PLEKHH3, NUP98, TMEM64, PNPLA6, SLC46A3, RIC8B, MFAP2, DIPK1A, ANGPTL1, URI1, CYP1B1, TSLIG1, CDCA7L, POP4, CCT4, NRP2, N4BP2L1, THUMPD2, SLC71A1, CRACR2B, EIF4G3, CLN5, CNTN4, STX17, RAB11B, RBM44, HAPSTR1, COL6A2, FANCE, SLC7A5, TLE4, TJAP1, WDR31, SAMM50, PAPOLG, STAC2, WDR47, DIP2B, ARL8B, DLG1, COX20, EMC2, RFX5, STRN, PCBP3, DHX32, PDE7A, PLLP, PDCD10, MAGT1, RCOR3, MTDH, ITM2B, SBF2, TXNL1, NOP16, CD58, SENP5, NEK4, VPS13C, TCN2, CAVIN1, TRIM2, DBNL, BCL6, DSN1, ASH1L, PDF, YTHDC1, CNPY3, ZNF575, OAF, ANXA7, LGI1, PTPN4, GALNS, NCOA2, ASB16, GDNF, ZNF541, LIM2, CAVIN3, MFGE8, PDIK1L, FADS6, TEAD1, ZFHX4, PRSS23, ETNK2, SNRNP25, SLC16A3, SSPN, ZCCHC2, TMEM161B, PITPNA, DDX17, SDF4, COL15A1, SRSF3, NR1H2, SMYD4, LRRC8E, TNXB, NBN, SCD, EGR3, DNAJC3, PPP3CC, ETFRF1, SLIT2, TRAPPC10, OSBPL6, EPHX4, CMTM3, TMEM92, CCDC62, FAAP100, RASAL2, CSE1L, PTS, FUS, TMCO4, CFAP54, ERAP1, RIMKLB, BTG2, EGFR, SCHIP1, PIWIL2, B4GALT4, GTPBP10, TENM1, YTHDF3, HPS1, TGFBR2, PCDH9, GNA12, FAM3A, LRRC32, EIF3D, WIPF3, RBM5, TIMM8B, SLAIN1, DENND3, GHITM, CRYZL1, TIGD5, DNAJB12, TRAPPC14, MAN2A2, TRIM45, LHPP, SHC4, UPF1, CILK1, BMERB1, PPIG, LSM1, KCNK7, NEMP2, CAV2, CYP20A1, MEIS1, PPP2CA, PRR29, LANCL1, MIDEAS, MAFK, COL9A2, NPRL3, OTUB1, SLC10A5, NSUN4, ESR2, SLC2A8, IL34, MEF2D, SKI, RAB11FIP1, SLC9A6, INPP1, MPST, SLC43A2, FEN1, DPAGT1, KIF1C, PIP5K1C, GNAL, GAREM2, PPP1R1B, TMX3, SV2C, TEX12, MBLAC2, FBXW7, UBR5, C1orf21, PRCC, SLC1A3, RAB39B, CUL3, RPL14, MMACHC, ASXL2, HNRNPH3, SFXN1, NUDT21, NR4A3, RHBDF1, ADAR, RRP7A, VARS1, HP1BP3, ADAMTS9, EDNRB, B4GALT7, SLC39A13, CDS2, TADA2A, ADGRL1, CNBP, ERICH3, C6orf47, BCORL1, SLCO6A1, SUV39H1, CCNL1, NIPAL3, ABCC12, HECTD3, PRKRA, AMMECR1, ATP6V1G1, DIMT1, PXK, TMEM181, GNA13, CLK2, PRPSAP1, PPM1K, E4F1, RPAP1, MPHOSPH9, SLC1A7, SFRP1, MGAT3, ZNF326, RAB31, NEK6, CSNK2B, LGALS8, ZNF618, SPTBN2, SKAP2, ZDHHC12, EEIG1, MSANTD2, GSK3B, UNKL, ARPC4, PALMD, RSF1, TENT4A, SLC35D1, STARD13, MCOLN2, OPN1SW, GFUS, MTX3, PJVK, MTA3, FYRD1, DUSP5, RHOBTB1, KANK3, VPS51, ATP2B2, DGKA, C8orf88, DCAF1, THAP3, GDPD5, PKD2, TBCK, CENPI, C1QL3, PPL, SARNP, PAN2, SPRTN, IARS2, SORL1, TRAPPC12, FNIP1, HSPA5, NFXL1, ANKRD52, USP7, FAM76A, GCN1, TMEM65, NADK2, FKBP15, PER3, UGGT2, IGF2BP2, LAT, RNF121, FUT1, TRIM25, ARHGAP18, CCKBR, SIRAL2, MAN2A1, RIC1, PGBD1, OXSM, C6orf62, YBX1, NFATC4, ATL2, SASS6, P2RY6, CBS, USP36, MXD1, HNRNPM, KLHDC10, AGK, POLR3H, PBX3, CD63, GLRX, CEP83, ATXN2, GNAZ, FAM78A, ORMDL3, MNS1, POLR1A, C11orf24, CDK13, GIT1, MRPL16, JAK1, NSMCE1, TSPAN15, HMGCL, PTPRJ, TBC1D7, XRCC3, KIAA1586, VWA5A, HLF, NDST1, AMT, MKKS, CBX3, PCSK5, DR1, PIGB, FSD1L, PCYT1A, SLC26A11, NR3C1, BMP2K, ATG101, RANBP9, CHIC2, CENPE, TARBP1, SUN2, MAZ, AFDN, TNFRSF13B, PCNP, MEMO1, PNISR, COL4A2, KMT2D, AP4S1, BYSL, MAN1A1, WNK4, ERBIN, DEPTOR, HBEGF, UBE4B, STIM2, ZBTB38, SOCS6, IDH3A, CCDC9B, SSTR3, CDK20, MAP3K15, MYOZ3, ABCB8, POLA1, PCGF3, RPS6KA6, SEMA3C, SLC45A3, C20orf96, TTPA, SH3RF2, FOXN2, PAXBP1, TET3, VARS2, RFXANK, SOX4, RALGAPB, MAGI1, VASP, REXO2, ZNF142, TOPAZ1, RND3, PRR5L, NAPB, TULP2, CDC42EP1, ANAPC5, C1orf174, DLGAP5, THUMPD3, KPNA2, DIP2A, GOT2, METAP2, RER1, NSD3, EIF4G2, STON2, CTH, RNF10, SYNE3, MAPKAPK3, DIDO1, TUBG2, ENOX2, SNRNP27, OGFOD1, AZI2, AKAP8L, ARF3, CAPN1, GLI3, FXR2, RBM26, IFT25, NEK8, TBC1D16, TRAM2, IMMT, TNFRSF9, MRPS22, XRN1, CDC73, MAP2K3, WHAMM, GAS2L2, CLN8, PHB2, ALG5, KCNK12, SNAP25, RBM27, HSPA4, CIAO2B, CCAR1, NRBF2, SATB1, ERP44, PLCG2, NKD1, CMC1, TIMM44, UBA2, ZNF7, SLC1A4, USP39, STK31, ZFPM2, EBNA1BP2, NIN, EHMT2, BLTP2, EBF4, SNX30, FREY1, THOC2, DIAPH1, ODF2, TPBG, GPR85, DENND4B, CMTM7, NAA30, NAB2, LRRC75A, DUSP14, ATF4, ALG9, TFDP2, LRBA, RELT, EIF3M, PSMB5, TRIB1, PHC3, BAZ1A, NDRG1, SWAP70, KCNAB3, USP40, CHSY1, NDUFV3, TRIM66, IL13RA1, PURB, TUBB6, TCF7L2, VPS29, EEFSEC, APPL2, MPG, ZNF512B, SRGAP1, NIFK, DPP8, H1-0, CAVIN2, CORO1B, PRDM4, PARP11, FANCC, SLMAP, RBM23, LRRC49, MYBPC2, LACC1, KLHL3, KIF2A, PPP2R5D, NDUFV1, DLG3, TNKS, TSG101, SNX17, FRRS1L, MAPRE2, PINLYP, TNPO1, CBLN1, ANAPC13, AKNA, TRAK1, CLN6, IRAK1, IPO11, ENDOD1, UMAD1, IFT43, PSMB4, SF1, MGAT1, EXOC6B, GGA3, TMEM168, BUD13, LDAF1, TMEM59, HMGN3, FLT4, HIVEP1, NANS, CCDC136, SHC2, ADARB1, RALY, PGD, MTG2, MAP4K4, SMAD4, PES1, VPS8, ZBTB9, HECTD4, C3orf38, TCF4, CCND1, KIFBP, GALNT12, RMND5A, LPIN1, STARD3, TCERG1, GRK3, SLC27A1, DLST, MATR3, PTCH1, JARID2, ARID5B, PSMC1, YBX2, GLS, RSPH14, CRYAB, S100A1, IWS1, FAS, TMEM245, ULK1, STK38L, RASSF8, SERINC3, RPL24, YWHAE, C14orf180, DROSHA, FAM168B, PCMT1, LTBP1, CSDE1, DRP2, TAF13, CADM1, LSM12, SETD2, QSOX2, QRICH1, PIAS2, NFKBIZ, SCN3A, SSH1, PHF7, NLN, JOSD1, EML4, TEN1, PKD2L1, HTR1E, TP53INP2, SCN9A, FAM161B, SPHK1, SHLD1, RBL1, TGFB2, USP47, APH1B, ANKIB1, EMP2, DYNLT2, COL11A2, STAT2, FAM171A2, POGLUT1, MED20, DNAH10, NELFCD, SAMD8, ACSM3, ATP1A1, AKAP11, DEPDC1, RUNX2, PLIN4, PPM1L, SDHA, PIK3CA, CIP2A, SPRING1, PIWIL4, CHRNB2, TMEM126A, YARS1, CBX7, DCLK2, EXOG, CHMP2B, GAS2L3, E2F5, PACSIN2, URB1, FYCO1, IGSF11, PCYOX1L, DIP2C, RLIG1, TSPAN9, EML5, ENTPD5, RBBP7, DMXL1, GTPBP2, FCER2, CLEC16A, MYRIP, ZMAT2, MDH1B, TNPO2, DHX16, SMC3, TRAF6, CAPN15, HCST, LRRK2, SPRED2, GNG12, LIMK1, KIF11, CLPB, CREBBP, MMP14, HMOX2, CCL27, VIM, DGAT2, FITM2, RGS3, AHNAK, CYBRD1, PPARGC1A, PSMC3, TTC8, ASPH, GUSB, TUBGCP3, ATOSB, WDR45B, RNF139, GRB2, SLC25A36, ITGAV, PCDHAC1, ARFGAP3, UBE2E1, INTS13, POMK, EIF5, DPEP1, ICA1, GRAMD1B, RRP12, CDCA4, BAZ1B, CSNK1E, NGFR, PRKD3, CAMTA1, DOCK11, MINPP1, COPA, CADM4, ROPN1L, P4HB, GMCL1, NLGN3, POMT1, SERINC5, THBS1, LRRCC1, HOOK3, CUX1, PHLDB1, TKT, KPNA4, COL5A1, DICER1, KIAA0930, EAPP, ARHGAP23, ITPRIP, EEF1D, GLYCTK, RBM48, MRPL58, GLDN, TMEM126B, PHF20, LRRC8B, NARS2, TRPM7, SHH, DZIP1, ZDHHC24, CNOT11, ZNF706, ARHGAP5, ATP5F1B, MCM7, SMCR8, NRM, ARL14EP, CCDC14, GDF11, EXOC3, EXOSC8, NARS1, CASK, POLDIP3, APIP, DYRK2, CHD6, KANSL3, SPART, FOXO1, CD302, CDKN3, VSIG10, RFLNA, TBC1D8B, ANKRD13C, CCDC28A, TRABD, BIN3, TMEM108, SETD5, GRSF1, OSBPL10, ZNF592, ATG13, SMARCAD1, SLC25A43, PLAT, RESF1, SOX5, GATB, SF3A3, DUS2, PRIMA1, MYH11, IDH2, SH3KBP1, SOX8, AIRE, CHD9, RPS16, TIGD1, SLC25A18, NABP1, CDH22, TERF2IP, TIMM17B, CEP104, TAOK3, SORBS1, NFU1, ZRANB1, ACTB, ITPR1, INTS2, BTBD3, GHR, GNRH1, EPCIP, AP2A1, PRELID3A, ANK2, EP300, PRRT1, MCAT, MS4A15, RICTOR, THOC1, KLC3, TRAP1, B3GALT2, SLC30A5, IFT57, HGS, TMEM184C, ECI2, SLC30A9, SRRM2, TCF20, KLHL18, S100A13, TEDC2, TBC1D30, SLC29A2, TIMP2, RAP2B, AGPS, PPP6R3, BRD8, BMPR1A, TSPAN31, RNPEPL1, CDKN2D, MRPL36, TLR2, FAM217A, CRCP, DENND2A, EGFLAM, IL27, FUT8, MAT2B, SLC7A6, CENPT, PINK1, RNPS1, CEP63, COPS3, FAM53B, YAE1, VANGL1, HPRT1, TAB1, MYL12B, FBXO42, RNF39, BASP1, CNTN1, EFEMP1, TANGO2, CHD7, SERPINE3, ZNF770, TMEM243, CA13, TAB3, XPO5, PLK4, AGO1, SNX14, RTN3, CREBZF, DNTTIP1, PDCD6IP, TEX15, SPATA24, DYNLL2, TLE1, TSPAN14, PPP2R2D, PHACTR4, LONRF3, FAAH, SYNRG, ATG16L2, FBXL4, ASPM, NKX3-1, KBTBD3, GET3, PSMB7, GPATCH2L, WIPI2, ZBTB39, CERS2, LMF1, MCM6, HMGXB4, TPI1, CTU2, PREP, MED21, PAIP2, CNOT4, CDSN, STAP1, CHCHD4, SETD3, GPR157, SUOX, FAM174B, DDX5, CMTM6, TM7SF2, SPECC1, SNAPIN, CHD8, TMEM39A, MAP1S, MYO10, SH2D2A, GTF2A1, HERC4, SLC26A8, CTDSPL, SOX10, CERK, CCDC92, SMAD3, ANKS6, ATAT1, SPSB3, IPMK, MAP10, APPL1, GDPD3, NRG1, GCLC, MRPS9, PDCL3, IQSEC1, ZBTB48, DCAF6, TTLL1, SUB1, AMBRA1, GTF2I, ADGRG1, ADAMTSL3, DAGLB, ARGLU1, BICD2, RBL2, GNAQ, FARP2, PRAM1, RASA1, SDC2, ING2, CBX2, SPMIP11, NUP50, ENTREP3, ARL5A, RPL7L1, FNDC3A, ATP5PF, UBXN7, CCDC88A, TIE1, FLNA, OTUD6B, USP27X, SUPT7L, GOT1, ARSG, ANXA4, PSMD10, FRMD4A, TNN, PUS10, FAM20A, FASTKD2, AACS, FRMD8, SAR1B, MET, SANBR, TEX264, SPAG9, TET1, SDF2, KDM2B, GNB4, AOC3, PLA2G4A, FBXL18, ITPKB, BORCS8, CREB3L1, SGPL1, TOM1, CSNK1D, ME2, HAGH, SLC37A3, DOK4, SPIDR, MMP24, MPI, MTRR, GPSM1, FAT1, UNC13A, XRCC4, GNL3, TOGARAM1, SLAIN2, TRIM26, STPG1, ELP5, KCNA1, AGPAT2, ACAD10, YEATS2, FOXF1, ZWILCH, RECQL4, RMDN2, RBCK1, NDUFAF7, CTSA, PDP1, ITGA6, RP9, CDK12, RXRA, FCHO2, SACM1L, PSMA6, MB21D2, RWDD2A, TFEB, TGIF2, SRPRA, OGA, PMEPA1, SYAP1, FKBP5, NAGS, ANKRD28, AHR, SYNM, RYBP, SAT1, TRUB1, VIRMA, RPS6KA5, PIWIL1, HK1, TNS2, YPEL2, SPTY2D1, P4HTM, ACSF3, GPR68, ATP5F1C, B3GNT9, TCF23, PABPC1L, DGAT1, CPT1B, PDCD11, MRPL4, ANKRD11, CFAP410, GLYR1, CCDC167, SLC1A1, CRY2, PRSS33, PRDM16, JKAMP, SCIN, IFNLR1, PPIL1, PRSS12, AP5Z1, HSF2, TMEM67, MARK3, RAB4A, TAF11, NUP85, RNLS, TYK2, SLC43A3, TENM3, PARP6, SNRPG, EXOSC2, ADI1, PTPA, IFNGR1, CDC16, XRCC1, CNNM2, EFTUD2, TSLIG3B, LRRC40, MLST8, OLIG1, RNF123, CYB5R2, MMADHC, IQGAP1, SMARCD1, RPL31, FRYL, SDK2, DYNC1LI1, PPP2R3B, BAK1, FOXG1, EIF2S1, PIEZO1, USP54, CARS1, CCDC106, TMEM117, POGK, PMP22, LZTFL1, CLNS1A, GATA1, BCAS2, UCHL3, DEPDC5, TM6SF1, XTBD1, QSER1, OXR1, ILF3, CCDC39, SGSH, DDX50, DGCR2, TRAPPC13, OPTN, CDIPT, CDV3, CIT, RBPJ, ENPP3, IP6K1, OLFM2, CHTOP, SLC36A4, PIKFYVE, SPOCD1, PGAP3, UBAC1, CNTNAP5, MED1, LEAP2, BCHE, BECN1, MAPK9, MAP4, CORO2B, AGMAT, RANGAP1, NUP155, DDX52, ATAD2, TASOR2, TIMCC, POR, COG3, ZNF318, NUP210L, GBX2, SLC51A, RUFY2, GM2A, ADIPOR2, GPATCH11, FTO, VASH1, UBFD1, STAT5B, APAF1, SMARCA4, CACNA2D1, PLPP2, CDK8, PLXNA1, BOLA3, CLTB, RMC1, CTNNBIP1, VLDLR, DENND6A, LMTK1, CYP7B1, UBE2Q1, GRPEL2, CHST7, HIPK1, ADGRG4, SDS, PYCR3, GKAP1, ZNF512, TSKU, PARVA, POLR1H, IMMP2L, MKI67, HDAC4, YAF2, DRAM2, SLC25A45, ZNF365, NUP58, DNAJB14, SETDB1, TESK2, HYAL3, NPTN, RPGRIP1L, GIGYF1, TRIM3, ERGIC3, NUDT19, LRRC39, PIP4K2A, SH2B1, SH2B3, DAZAP1, ZNF710, ARFIP1, MRPL45, TXNIP, ANO1, CCNH, TNRC18, FHIP2A, ARMC7, PKMYT1, RIPOR1, MTIF2, PXMP4, SCN8A, MAML1, EPHB3, ABCC10, CLSTN1, SPRED1, PTP4A1, ADCY2, COMMD3, STK39, GUK1, BCAS1, TFRC, SMURF1, INPP4B, TMEM150A, GATAD2B, TIMM21, SCPEP1, SLC38A9, UROS, ITPRID2, C1GALT1, CORO1A, CCDC66, RNF213, SMG7, TARS1, ABHD10, SLC25A20, EIF3L, GNMT, NPTXR, FKBP6, SHE, ZNF652, PSMD4, RTCB, MECP2, MSI1, EHHADH, TENT5A, TOX4, WNK1, FANCD2, VPS13D, AP1S1, NFYC, ARL2BP, DDX21, ARID5A, SBF1, PTCD2, DCUN1D2, MRM1, PLOD1, LARS2, ROCK2, SH2D5, ULK4, IDE, BBS10, CDC14B, BAIAP2, SCAMP1, EN1, ZHX1, ITGB1, TMEM263, EXTL3, RBM14, MTA1, KLHL7, RUNDC3A, SHANK2, ANXA6, TSPAN13, SLC27A3, CPSF4, DENND2B, TMEM184B, TFE3, HDAC5, DTNB, CPSF1, SLC35B4, EMD, CHMP6, SEMA4D, GFM1, KLHDC4, HNRNPR, HDHD2, C5orf22, SIKE1, CDK1, TBL1XR1, FER, TELO2, MDC1, RETREG2, RBKS, PEX13, PPOX, CNOT6, PAQR4, PSMF1, CCDC186, NAV1, RNF146, TFAP2A, RPL12, SLITRK5, SOCS7, RILPL1, PARP3, PDGFRB, EAF2, FOXP1, EPC2, GAK, SRSF5, SUPT20H, FAT4, CTHRC1, GFOD1, IGSF8, HMGB2, NUDT8, MED16, COQ9, TRMT13, DAAM2, TPRKB, SHPRH, TDRD10, HNRNPA3, ANKRD46, SEC61A1, LRCH2, SLC24A5, SLC22A12, TMEM63B, ZFAND6, NEK1, RPL27A, GOLPH3L, PPP4R3B, PRKCI, CS, METAP1, PDS5B, AXL, TMEM18, TOPORS, NFKBID, CRTC2, PLEKHM1, GRIK5, JAG1, TNFAIP6, PTGFRN, FAM177A1, ROGDI, SLC44A1, TTI2, TNK2, LSG1, MTMR1, DYNLT1, CDK6, RALA, PRKCZ, ITGB8, JPH3, NDUFS5, KIAA1143, UGP2, P2RX4, ARHGAP24, ARPC1A, PTGES3, UBE2H, NEO1, CFL2, PRKD2, HEXIM2, CPEB4, TOR1B, PON2, SF3B4, ZC3H15, GSDMC, MT-ND6, PDCL, TRIM39-RPP21, ABI1, SHROOM4, S100A14, EPG5, N4BP1, RETSAT, CPNE3, ZNF662, MICAL1, PPP2R2B, XPC, SMO, INTS3, DCAF12, TMED2, USPL1, ZDHHC7, ZYG11B, PHKG1, SYT6, ZMYND11, BTRC, DNAJC18, SOX13, BCCIP, SREBF1, MSL2, GOLGA3, TBC1D9B, GCAT, RHOT2, UNC13B, DPH5, STOML2, TMPRSS5, LHFPL4, SRP72, DYRK1A, PLPBP, SLC25A24, CIDEA, RFX1, STK17B, PLA2G6, SMG6, KIF7, APMAP, TMED8, PDRG1, CNOT10, ACTR3, PRP4K, ZC2HC1C, CYTH1, PDZD9, PRKCG, SNX15, RNF141, RAB11FIP3, FKBP3, SHOC2, NLGN2, CYB5R4, RAD50, BAZ2A, ENDOV, SLC39A4, TBX6, ILF2, ANK3, LAMTOR1, YWHAZ, MPRIP, RSU1, TAOK2, AKT3, FZR1, DDOST, CANX, CDC42EP4, CPNE1, KRTAP16-1, PSMA3, TMBIM1, HIPK2, SETD7, MTCH2, DHRS7, SIRT7, LEPROT, NDUFB4, LAMB2, SPIRE2, MED6, BCL7A, KDM4B, C2CD3, AVIL, PDGFA, GPR161, NRCAM, SRF, EDEM3, PTPN12, IKZF4, GTPBP1, CPVL, COQ10A, EPRS1, AGGF1, CDIP1, CREBRF, TBKBP1, UBE2T, ATF2, FBXW8, PKDCC, PLEC, BCLAF3, PHF20L1, MLLT10, CYC1, FBXO45, RXYLT1, ARHGEF10, GPBP1L1, ARMC1, GAN, SDR42E1, SESN1, CCDC3, STAG1, POLK, SLITRK2, RPS6KB2, ARNT, HNRNPA2B1, ZNF644, GAS2, HK3, ITGB5, P2RY2, ITPR3, MICAL3, LDHA, NCAPG2, FBXO11, CFAP69, AASDHPPT, MAT1A, PHIP, MTRF1, FZD2, PSIP1, NSD2, NUP205, TSEN2, PHETA2, RIMS3, KGD4, GRB10, TBC1D20, FBRSL1, CLDN19, PFAS, SPTBN1, PSMC6, CMPK1, ADAM10, NARF, ARIH1, AXDND1, SPCS3, CKAP4, LRRC41, DGCR8, TSPAN5, EML2, NR4A2, FSTL1, ABCC1, GINS3, DXO, WDR43, FLT3LG, CDC42BPG, DHX40, MORN1, ELF4, RAB40C, WDR97, MRTFA, ZBTB40, SOS2, EGFL7, CCNF, BBS4, MICU3, EXOC5, DCC, TMEM109, TBC1D15, LIMA1, ACVR2A, SERPINA6, ECHDC3, TMEM74B, EIF3A, DEDD, SETD1B, ABCA4, CLASP1, SCAP, ZNFX1, RNF216, CRTC1, PRPF40A, MTCP1, PSMC4, ENPP4, TTC3, CCDC149, HMGCR, SYPL1, ZMAT3, N4BP2L2, SQSTM1, LRIG1, ZFAND5, CLIP2, API5, BICRAL, STARD3NL, ATP6V0A1, USP34, TOP6BL, STK25, MFSD6, CSRP2, OS9, KIF23, TMEM214, TMTC3, LIMD1, NECAB1, NIF3L1, CDC37, AP2A2, KCTD18, CYTH3, DNAJC1, ARID1A, NSA2, SPPL2A, RHOQ, PBLD, AHNAK2, ATAD1, SGSM1, OR6F1, UBE2I, NDUFS3, RNF122, POP7, USP30, HPF1, STIL, STARD5, MRPL9, NDUFB2, GRN, SEMA3A, FERRY3, MRPS31, CALHM1, ZBTB2, EDA2R, FES, SF3B3, MORC3, STEAP2, DNMT3L, CDH8, MAN1A2, ZNF462, NRDC, CD164, COG4, HMGB3, MASP2, ZNF598, STAMBP, SEH1L, HSD17B14, GPATCH1, PBX1, TMEM161A, MEA1, PITRM1, THBS4, CLDN12, MED14, PANX1, BRD2, SFT2D2, NDUFS1, SLC30A7, UVSSA, MEI1, CDC27, RHOBTB2, SCAPER, PIM1, TTLL4, PRR5, TUBGCP6, CWC27, TATDN3, CGGBP1, ACSL1, TNNC2, IL17RC, SP4, NAB1, ARG2, CLCN1, DOLPP1, ADGRB2, BCAT1, SMARCC2, SCAMP5, OGFOD2, NSDHL, YWHAQ, SPMIP6, ORC3, KCTD9, WBP4, ATOSA, SLC25A22, TANC1, PRUNE2, PPP5C, DHX57, LATS1, UBE2V1, KLHDC2, LARP1, TCEA2, UBA5, PTPN21, PRELID2, PDAP1, BLMH, MYG1, OSBPL11, RAD54B, NAP1L4, KIAA0513, TMPO, KLC2, UBE3A, MRPS23, AGPAT1, UBN1, PNMT, VWA1, PCLAF, RNF112, SRSF11, FAAP20, MRPL24, XPNPEP1, SLC16A2, SLC37A2, TMEM201, DOCK5, TMED9, BBX, ITGB1BP1, SDC3, COA4, MED24, PPP1R3F, PPP1CB, SMC1B, KDELR3, WHRN, PHYKPL
Column: mmc5.xlsx-T2-Unnamed_13
Caption: for activating mutations in expressed devil orthologous genes of the involved pathways (Figures S1G–S1I; **Table S4**)  Table S4. Variant Calling Analysis, Related to Figure 1

Paper: PMC6335503 (part 2 of 4)
